Source: Rummagene, which extracts columns of genes from supplementary tables. Genes are given as human symbols even where the study used another organism, and not in the table's order.

Genes (9): HLA-DMA IL10 HGF IL15 IL4 IL6 MIF IL18 IL7
Column: biomolecules-11-01086.nxml--Metabolite
Caption: the expression of key genes involved in cancer growth and progression. In univariate analysis (**Table 9**)  Correlation patterns between genes encoding pathway enzymes and key cancer-related moleculesKi67HIF1ACDKN1ABCLXLPTGS2CCL2GLUT1VEGFACLDN2TJP1

Genes (5): FGF2 CXCL10 CCL5 KITLG IL17A
Column: biomolecules-11-01086.nxml--Cytokine_1

Paper: PMC8395015
